Gene lists read by software from the paper's tables and supplementary files (Rummagene). Names were converted to human gene symbols, whatever the organism studied; row order is not kept.

Genes (6): ATP6V1B1, ATP6V1C2, ATP6V1H, ATP6V1D, ATP6V1E2, ATP6V1G2
Column: v1.xml-Tab_1-Yeast_gene

Paper: PMC2907102
